Paper: PMC10741670
Source: Rummagene, which extracts columns of genes from supplementary tables. Genes are given as human symbols even where the study used another organism, and not in the table's order.

Column: biomolecules-13-01784.nxml--Gene
Caption: available elsewhere. The sequences and annealing temperatures of the PCR primers are presented in **Table 1**  Sequences and annealing temperatures of PCR primersGAP43βIII-tubulinSYN1MAP2BAXBCL2NFE2L2HMOX1GAPDH
Genes (8): BAX, BCL2, GAP43, GAPDH, HMOX1, MAP2, NFE2L2, SYN1
